Paper: PMC4290786
Gene lists read by software from the paper's tables and supplementary files (Rummagene). Names were converted to human gene symbols, whatever the organism studied; row order is not kept.

Column: 1755-8794-7-S3-S2-S1.xlsx-Sheet1-Tumor_antigen
Caption: interactants and involvement in molecular pathways relating to cancer is summarized in Additional file **1**  Additional File 1TA, their interactants and involvement in molecular pathways relating to cancer  Click here for file
Genes (9): ANXA2, BCAP31, BST2, COTL1, PPIB, PRDX5, RPA1, SCRN1, TPM4
